Source: Rummagene, which extracts columns of genes from supplementary tables. Genes are given as human symbols even where the study used another organism, and not in the table's order.

Genes (60): FAM8A1, DAGLB, JOSD1, OR13A1, NIPAL1, FCHO2, NEIL2, UGT1A3, PLEKHH2, ELAPOR2, UGT1A8, PREPL, FADS3, DCLK2, H1-0, MACO1, GPBAR1, RGS12, ABO, UBXN2B, NSMAF, ALOX5, DDX17, IKZF3, CLDN23, LITAF, CBY1, ARPC2, HMBS, MARCHF8, SFXN3, P2RX4, CTSS, BMAL1, IL6R, HAAO, SHROOM3, PPIF, TTC38, GPRC5C, BIVM, HIVEP3, ADAR, TTC39B, PNKD, SPPL3, DLG5, RHCE, NTN5, HTT, TM4SF4, POGLUT2, SPTLC3, WASHC2C, TMEM258, TMEM147, ORMDL3, FADS1, AP1S3, SDCBP
Column: ct9-16-e00800-s002.xlsx-Sheet1-Unnamed_2

Genes (40): PNKD, TTC39B, UGT1A3, H1-0, FAM8A1, ORMDL3, JOSD1, HIVEP3, TMEM147, ADAR, ALOX5, ABO, UGT1A8, FADS1, SPTLC3, TTC38, DAGLB, GPBAR1, SFXN3, HTT, IKZF3, FADS3, TM4SF4, CTSS, HMBS, PPIF, AP1S3, TMEM258, DLG5, GPRC5C, DDX17, FCHO2, NIPAL1, ARPC2, MACO1, LITAF, BMAL1, NTN5, CLDN23, RHCE
Column: ct9-16-e00800-s003.xlsx-Sheet1-Unnamed_1

Genes (46): ABO, SPTLC3, NTN5, ADAR, PPIF, RHCE, FADS3, ALOX5, P2RX4, MACO1, HMBS, IL6R, NEIL2, HTT, TTC39B, HAAO, PREPL, HIVEP3, UBXN2B, BIVM, SHROOM3, GPRC5C, LITAF, ID1, TM4SF4, UGT1A3, DAGLB, SPPL3, TMEM147, ELAPOR2, SFXN3, DLG5, TTC38, POGLUT2, AP1S3, NSMAF, FADS1, JOSD1, NIPAL1, WASHC2C, DCLK2, PLEKHH2, UGT1A8, CTSS, H1-0, IKZF3
Column: ct9-16-e00800-s004.xlsx-Sheet1-Unnamed_2

Genes (24): OASL, HAAO, UBXN2B, TMEM147, DAGLB, ABO, ORMDL3, JOSD1, WASHC2C, LITAF, ADAR, BMAL1, FAM8A1, DLG5, PLEKHH2, FADS3, TTC39B, DCLK2, PNKD, H1-0, GSDMB, NIPAL1, SPTLC3, OR13A1
Column: ct9-16-e00800-s005.xlsx-Sheet1-Unnamed_1

Genes (26): OASL, DAGLB, HAAO, PNKD, UGT1A3, NIPAL1, GSDMB, PLEKHH2, DLG5, FADS3, FAM8A1, BMAL1, OR13A1, TMEM147, TTC39B, H1-0, SPTLC3, UBXN2B, LITAF, HFE, ORMDL3, ADAR, ABO, JOSD1, DCLK2, WASHC2C
Column: ct9-16-e00800-s005.xlsx-Sheet1-Unnamed_3

Paper: PMC12101918
